Gene lists read by software from the paper's tables and supplementary files (Rummagene). Names were converted to human gene symbols, whatever the organism studied; row order is not kept.

Genes (15): CEMIP, CYP2W1, DPEP1, CCL24, F5, KLK11, CST1, C2CD4A, VWA2, SERPINA1, CLDN2, SLC18A1, MMP7, TACSTD2, SPINK4
Column: 12672_2025_Article_2026.nxml-Table_1-Up-regulated_genes; 12672_2025_2026_MOESM1_ESM.docx-9-Mapped_IDs; 12672_2025_2026_MOESM1_ESM.docx-13-Up-regulated_genes; 12672_2025_2026_MOESM1_ESM.docx-16-Up-regulated_genes

Genes (15): DES, CXCL12, CHP2, SYNPO2, LMOD1, ACTG2, CNN1, CLCA4, CA2, MYL9, SYNM, CD177, AQP8, FLNC, FOSB
Column: 12672_2025_Article_2026.nxml-Table_1-Down-regulated_genes; 12672_2025_2026_MOESM1_ESM.docx-10-Mapped_IDs; 12672_2025_2026_MOESM1_ESM.docx-17-Down-regulated_genes

Genes (5): AQP8, CLCA4, SYNPO2, SYNM, CA2
Column: 12672_2025_2026_MOESM1_ESM.docx-5-Down-regulated_Genes

Genes (5): MMP7, CLDN2, CEMIP, DPEP1, F5
Column: 12672_2025_2026_MOESM1_ESM.docx-6-Genes

Genes (5): SYNPO2, CNN1, AQP8, CA2, FLNC
Column: 12672_2025_2026_MOESM1_ESM.docx-8-Down-regulated_Genes

Genes (5): MYL9, FOSB, CXCL12, ACTG2, CA2
Column: 12672_2025_2026_MOESM1_ESM.docx-12-Down-regulated_genes

Genes (13): SNAI2, HIF1A, FOXF2, ESR1, NFKB1, NKX3-1, SRF, STAT6, MYOCD, MAL, RELA, RUNX1, JUN
Column: 12672_2025_2026_MOESM1_ESM.docx-12-Key_TF

Paper: PMC11890851
